Source: Rummagene, which extracts columns of genes from supplementary tables. Genes are given as human symbols even where the study used another organism, and not in the table's order.

Genes (990): AAAS, ABCB6, ABHD17A, ABHD17B, ABHD4, ABI3, ABRACL, ABTB1, ACADM, ACAT2, ACER3, ACP1, ACSL3, ACTA2, ACTG2, ACTMAP, ACTR6, ACYP1, ADAM28, ADIPOR1, ADORA3, ADPRHL1, ADRA2A, AGK, AGPAT5, AHR, AIF1, AIF1L, AKAP19, ALDH6A1, ALDOA, AMDHD2, ANK2, ANKAR, ANKZF1, ANXA5, AP3M1, AP4E1, APAF1, APBA2, APBA3, APBB1IP, APMAP, APOBEC3F, AQR, ARGLU1, ARHGAP11A, ARHGAP15, ARHGAP19, ARHGAP22, ARHGAP30, ARHGAP4, ARHGAP42, ARHGAP9, ARHGDIB, ARHGEF7, ARID5A, ARL4C, ARL6IP6, ARMCX3, ARRB2, ARSJ, ASAP2, ASPHD2, ASPM, ASPN, ASRGL1, ATAD2, ATAD5, ATF1, ATG4A, ATP5F1B, ATP8B4, B4GALNT3, B4GALT7, BAX, BBC3, BCAS4, BCL11B, BCR, BET1L, BHLHE41, BLCAP, BNIP3, BOK, BORA, BRD2, BROX, BTAF1, BTBD3, BTBD7, BTBD8, BTK, BUD13, BYSL, C1QA, C1QTNF1, C1orf162, C1orf54, C1orf74, C21orf58, C3AR1, CACYBP, CAMK1, CAP2, CASP8AP2, CASS4, CAVIN3, CBLL1, CBX2, CBX5, CCDC106, CCDC138, CCDC159, CCDC51, CCDC77, CCDC85B, CCDC85C, CCDC88B, CCN4, CCNE2, CCNK, CCNQ, CCNT1, CCR2, CCR5, CCR6, CCR7, CCS, CCT4, CD14, CD180, CD247, CD28, CD33, CD37, CD4, CD52, CD53, CD58, CD6, CD7, CD79A, CD8A, CD96, CDC25A, CDC37L1, CDC42EP1, CDC5L, CDC7, CDC73, CDK2, CDK5RAP2, CDK8, CEACAM1, CENPF, CENPH, CENPL, CENPQ, CEP112, CEP152, CEP20, CEP57, CEP85, CEP97, CERCAM, CFAP410, CH25H, CHAMP1, CHD1L, CHMP4B, CHN1, CHORDC1, CHSY3, CILP2, CKAP2, CKS1B, CLDN1, CLEC11A, CLEC2B, CLEC4A, CLEC5A, CLEC7A, CMAS, CMTM3, CMTM4, CMTM7, CNOT10, CNOT9, COL10A1, COL14A1, COL16A1, COL1A1, COL3A1, COL6A3, COL8A2, COPZ2, CORO1A, COX15, COX4I2, COX7A1, CPEB3, CPNE5, CPQ, CPSF7, CPXM1, CPZ, CREB3L4, CREBZF, CRISPLD2, CRMP1, CSE1L, CSF1, CSF1R, CSNK1G2, CST3, CST7, CTDSPL2, CTHRC1, CTNS, CTPS1, CTSF, CTSK, CUL4A, CXCR4, CXCR6, CYP1B1, CYP2U1, CYTH4, CYTIP, DAPK3, DARS1, DARS2, DCAF17, DCBLD1, DCLRE1A, DCUN1D2, DDX11, DDX59, DEK, DENND1C, DEPP1, DERL3, DEXI, DGCR6, DGCR6L, DHX9, DICER1, DLD, DLST, DMD, DNA2, DNAJC21, DNASE2, DNTTIP1, DOCK2, DOK2, DOK3, DOP1B, DPP9, DPT, DTL, DUSP3, DUSP5, DVL2, DYNLT3, E2F2, E2F8, EAF2, EDRF1, EED, EFCAB7, EFNB1, EGFL6, EGLN1, EHD2, EHD3, EIF4H, ELOF1, EMB, EMILIN1, EMSY, ENDOD1, ENTPD1, EPC2, ERBB2, ERI2, ERLIN1, EVI2A, EVI2B, EXO1, EXOSC10, EXOSC2, EXOSC8, F13A1, F8A1, FAM111B, FAM20B, FAM50A, FAM89B, FANCA, FANCC, FANCE, FANCI, FANCL, FANCM, FARSB, FASTKD1, FBLIM1, FBXL18, FBXW8, FCER1G, FCGR1A, FCGRT, FCHSD2, FCMR, FDPS, FERMT3, FGD3, FH, FILIP1L, FIRRM, FKBP4, FLNC, FLVCR1, FMNL1, FMO3, FN3K, FOLR2, FRZB, FTSJ1, FUBP1, FUT8, FXR1, FXYD5, GABPB1, GALK2, GALNT1, GALNT10, GAS7, GASK1B, GATAD2B, GDPD5, GEN1, GFM1, GFM2, GGT5, GGTA1, GHITM, GIMAP1, GIMAP4, GIMAP5, GIT2, GJA4, GJA5, GJD3, GLRX2, GMCL1, GMFG, GMIP, GMNN, GNA15, GNB1L, GNG2, GNGT2, GON7, GPATCH11, GPATCH2, GPR132, GPR137B, GPR171, GPR183, GPR34, GRAP, GRPEL2, GSR, GTF2A1, GTF3C3, GUCY1A1, GUCY1B1, GXYLT2, HCK, HCLS1, HCST, HDGF, HELLS, HEPH, HERPUD1, HEY1, HIC1, HIF1AN, HLA-DMA, HLA-DPB1, HLA-DQA2, HM13, HMGXB4, HMOX2, HNRNPA2B1, HNRNPC, HNRNPH3, HNRNPR, HOMER3, HSD17B14, HSP90AA1, HSPA1A, HSPA1B, HSPB2, HSPD1, HSPH1, HTRA1, HTRA3, HYAL2, IBA57, ICAM2, ICAM3, IFFO1, IFNAR2, IFNGR2, IGF1, IGFBP4, IKZF1, IL10RA, IL13RA1, IL15, IL16, IL1R1, IL21R, IL2RG, IL4R, IMMT, IMPA1, INCENP, INPP1, INPP5D, INTS7, IPO9, IQSEC2, IRAG1, IRF4, IRF8, ISG20L2, ISLR, ITGA3, ITGB3BP, ITGB7, ITGBL1, ITK, JAML, JCHAIN, JOSD2, JRK, KAT6B, KATNBL1, KAZALD1, KBTBD2, KBTBD8, KCNK6, KCNMB1, KCTD17, KCTD3, KCTD9, KDELR3, KHDC4, KIAA0586, KIF11, KIF18A, KIF20B, KLF16, KLHL42, KLHL9, KNL1, KNTC1, L3HYPDH, LAIR1, LAMA2, LAPTM5, LAX1, LBH, LBR, LCMT2, LCOR, LCP1, LCP2, LEF1, LIMCH1, LIMD2, LIME1, LIN52, LIN9, LMCD1, LOXL1, LPAR6, LPCAT2, LRP11, LRP8, LRPPRC, LRRC15, LRRC59, LSM10, LSP1, LST1, LTB, LUC7L2, LUM, LURAP1L, LY86, LYL1, LYSMD1, LZTR1, MAFG, MAGEH1, MALT1, MAN2B1, MAOB, MAP2K2, MAP3K9, MAP4K1, MAPDA, MAPKAP1, MAPKAPK3, MCM3, MCM8, MCRIP1, MDM4, MEI1, MEIS2, MEPCE, METRNL, MFAP2, MFNG, MFRP, MGAT1, MICOS13, MID2, MLH1, MLLT10, MMADHC, MMP19, MMP2, MMP23B, MMUT, MORN1, MOSPD1, MOXD1, MPHOSPH9, MPND, MPST, MRE11, MRGPRF, MRPL54, MS4A6A, MSH2, MSH6, MTAP, MTBP, MTHFD1, MTMR14, MTMR9, MXRA8, MYDGF, MYLK, MYO19, MYO1F, MYO5A, MYO7A, MYO9B, MZT1, N4BP2, NAA35, NAALADL1, NAGA, NAGK, NAGLU, NAPRT, NAT1, NCAPG2, NCBP1, NCBP3, NCF4, NCK2, NCKAP1L, NCKIPSD, NDUFAF4, NDUFS1, NEXN, NFIB, NHERF2, NIBAN1, NIF3L1, NLRP3, NMB, NOTCH2, NR5A2, NSL1, NT5DC3, NTAN1, NTM, NUCKS1, NUMBL, NUP133, NUP153, NVL, OCIAD2, OLFM2, OLFML1, ORAI2, ORC1, ORC2, OTUD6B, P2RY13, P2RY14, P2RY8, P3H3, P4HA3, PAFAH1B2, PAICS, PALD1, PALMD, PANK1, PAPLN, PARP2, PARVG, PCID2, PCNA, PCTP, PDGFC, PDGFRA, PDP1, PDPN, PDS5B, PELI1, PEX16, PFKM, PFN2, PHC2, PHLDA3, PIBF1, PIGC, PIK3CD, PIK3IP1, PIP4K2A, PIP5K1A, PIP5K1C, PIR, PLA2G15, PLAT, PLB1, PLCG2, PLEKHA6, PLEKHF1, PLEKHG1, PLSCR3, PLVAP, PLXDC1, PMP22, PNPLA8, PODN, PODNL1, POLA2, POLD3, POLQ, POM121, POPDC2, POSTN, POU2F2, PPIC, PPM1K, PPM1M, PPP1R14A, PPP1R15B, PPP1R9B, PPP2R5B, PPP3R1, PPWD1, PRAF2, PRC1, PRDM1, PRDX6, PRH1, PRICKLE2, PRIM1, PRIMPOL, PRKAB2, PRKAR2B, PRKCB, PRKCD, PRP4K, PRPF40A, PRRX1, PSD4, PSTPIP1, PTGDS, PTGER2, PTGES3, PTGR1, PTGR2, PTPMT1, PTPN2, PTPN22, PTPN7, PTPRC, PTPRCAP, PXDC1, PXDN, QNG1, QTMAN, RAB24, RAB34, RAB3GAP2, RAB9A, RABAC1, RACGAP1, RAD21, RAI14, RAP2C, RARRES2, RASAL3, RASGEF1A, RASGRP3, RASSF2, RB1, RBM12B, RBM14, RBM25, RBM26, RBM39, RBM48, RBM4B, RBMXL1, RBP5, RCBTB2, RCOR1, RCOR3, RDX, RETREG3, RFC3, RFC5, RFNG, RGS1, RGS10, RGS19, RGS5, RHOC, RHOG, RHOH, RHOQ, RIF1, RIN3, RMI1, RNASE1, RNASE6, RNF125, RNF130, RNF138, RNF166, RNF168, RNF180, RNF214, RNF24, RNF43, RO60, RPL7L1, RPRD1B, RPS6KA3, RRM1, RSU1, RTL8A, RTL8C, RUBCNL, RUNX1, RUNX2, SAMD4A, SAMSN1, SASH3, SCAMP4, SCD, SCYL1, SDC1, SDR16C5, SEC22B, SEC23B, SELENOI, SELENOM, SELPLG, SERBP1, SERPINF1, SFRP2, SFRP4, SFTPB, SGK3, SH3BGRL3, SHFL, SHTN1, SIGIRR, SIGLEC10, SIN3A, SIPA1, SIRT2, SKAP1, SKP2, SLA, SLA2, SLAMF8, SLC10A3, SLC16A2, SLC22A17, SLC24A3, SLC25A40, SLC36A4, SLC38A5, SLC39A13, SLC39A9, SLC68A1, SLC7A1, SMC2, SMC3, SMC4, SMIM3, SNAP29, SNCAIP, SNRNP48, SNRPE, SNW1, SNX16, SNX18, SNX20, SNX7, SOCS1, SPARC, SPDYE8, SPI1, SPIN1, SPIN4, SPIRE1, SPPL2A, SPRYD7, SPSB1, SRSF1, SRXN1, SSC5D, SSPN, STAB1, STAG1, STAP2, STEAP2, STIP1, STK17B, STRAP, STX4, STXBP2, SUCO, SUN1, TAF1A, TAF4B, TAF5, TAGAP, TAGLN, TANGO2, TARDBP, TASL, TBC1D10C, TBC1D25, TBC1D8B, TBC1D9, TBX5, TBXAS1, TCEAL3, TCEAL4, TCERG1, TCF7L1, TCP1, TENM4, TET1, TFDP1, THAP10, THBS1, THY1, TIGD1, TIPE2, TIPIN, TLCD5, TLR7, TMC6, TMED9, TMEM119, TMEM143, TMEM150A, TMEM185A, TMEM204, TMEM254, TMEM54, TMOD3, TMPO, TMSB10, TNFSF12, TNFSF4, TNKS, TNPO1, TOP3A, TPP1, TPP2, TPST2, TRA2B, TRADD, TRAF3IP3, TRAK2, TRAP1, TRAPPC3, TRAPPC5, TREM2, TRIM16, TRIR, TRMT11, TRPM2, TRPS1, TSC22D3, TSLIG2, TSLIG3B, TSPAN17, TSPYL4, TTC21B, TTC32, TTI1, TTLL5, TUBGCP3, TUBGCP4, TUSC1, TUT1, TWF2, TWSG1, TXNRD1, TYROBP, TYW3, UBE2T, UBR7, UBXN6, UCHL1, UCHL5, UCP2, UGDH, ULK4, UNC119B, USP1, USP37, USP40, UTP25, VAMP5, VAMP8, VAV1, VCAM1, VDAC2, VEGFB, VPS52, VSIG10, WAS, WBP11, WDFY4, WDR76, WIPI1, XPO1, XRCC3, XRCC5, XYLT2, YJU2, ZBED8, ZBTB12, ZBTB37, ZBTB41, ZBTB47, ZC3H14, ZC3H6, ZC3HAV1, ZC3HAV1L, ZDBF2, ZDHHC8, ZFAND1, ZFPM2, ZNF141, ZNF189, ZNF326, ZNF35, ZNF358, ZNF367, ZNF469, ZNF544, ZNF619, ZNF678, ZNF680, ZNF740, ZRANB3
Column: 12967_2018_1732_MOESM2_ESM.xlsx-Sheet1-Gene_name
Caption: GDC Data Portal (https://gdc-portal.nci.nih.gov/). The mRNA and lncRNA expression data included a total of 37**2**  Additional file 2. DEGs in LUAD metastasis samples compared with non-metastasis samples

Genes (19): ADRA2A, APBA2, CD79A, CH25H, CILP2, COL10A1, CPXM1, CPZ, DERL3, FMO3, JCHAIN, LRRC15, LTB, PODN, RNASE1, SFRP2, SFTPB, SKAP1, UCHL1
Column: 12967_2018_Article_1732.nxml--Gene_name
Caption: non-metastasis samples, including 581 (57.0%) up-regulated and 438 (43.0%) down-regulated genes. And the top **2**  The top 20 DEGs in LUAD metastasis samples compared with non-metastasis samplesADRA2ASFTPBIGJCD79ACPZCH25HLRRC15UCHL1SFRP2SKAP1RNASE1CILP2LTBCOL10A1TRIM16LDERL3CPXM1APBA2PODNFMO3

Paper: PMC6307237
